Source: Rummagene, which extracts columns of genes from supplementary tables. Genes are given as human symbols even where the study used another organism, and not in the table's order.

Genes (5): IDO1 IL1B IL6 NFKB1 TNF
Column: antioxidants-09-00180.nxml--Unnamed_0
Caption: NF-κB target genes was analyzed in comparison to the LPS-stimulated, vehicle treated control cells (**Table 1**)  Relative quantification of IDO1 and NF-κB1 target gene mRNA expression in THP1-Blue cells treated with different concentrations of kaempferol for 24 h, in comparison to LPS plus vehicle treated control cells (expression set as 1)TargetIDO1TNFIL1BIL6NFKB1

Paper: PMC7070836
